Gene lists read by software from the paper's tables and supplementary files (Rummagene). Names were converted to human gene symbols, whatever the organism studied; row order is not kept.

Genes (11): CARTPT, GAPDH, MC1R, MC3R, MC4R, MC5R, NPY, NPY1R, NPY4R, NPY5R, POMC
Column: main.nxml-Table_2-Gene

Paper: PMC12336831
